Gene lists read by software from the paper's tables and supplementary files (Rummagene). Names were converted to human gene symbols, whatever the organism studied; row order is not kept.

Genes (367): ABCB5 ABHD1 ACOXL ACR ACRV1 ACSBG2 ACTL10 ACTL7A ACTL7B ACTL9 ACTN3 ACTRT2 ADAD1 ADAM2 ADAM32 ADIG AGBL2 AKAP3 AKAP4 AKR1D1 ANGPTL6 ANKEF1 ANKRD35 ANKRD7 ARMC3 ARRDC5 ASGR2 ASZ1 AXDND1 BANF2 BCL2L14 BOLL BORA BPIFA3 BRDT BTG4 BUB1 BUB1B C10orf62 C11orf42 C11orf65 C16orf78 C16orf90 C1orf185 C1orf94 C20orf141 C5orf52 C9orf43 CABS1 CALR3 CATSPER1 CATSPERD CCDC150 CCDC158 CCDC179 CCDC185 CCDC27 CCDC33 CCDC42 CCDC62 CCDC70 CCDC83 CCDC87 CCER1 CCIN CCT8L2 CD247 CDCA2 CDKL3 CDKN3 CENPF CES5A CETN1 CFAP210 CFAP46 CFAP52 CFAP77 CFAP99 CHCT1 CIB4 CILP2 CIMAP1D CIMIP4 CIMIP6 CMTM2 CNBD2 CNTD1 COX6B2 CRNN CST8 CT83 CYLC1 DAW1 DAZL DDI1 DDX4 DDX43 DEFB115 DEFB136 DEPDC1B DEUP1 DKKL1 DLGAP5 DMRT1 DMRTB1 DMRTC2 DNAJB8 DNAJC5B DNAJC5G DPY19L2 DRC7 DSG3 DTL DUSP21 ERICH6 ESPL1 EXD1 F7 FAM186B FAM187B FAM209B FAM221B FAM228A FAM81B FANCA FANCD2 FBXL13 FBXO24 FBXO39 FCER2 FER1L5 FHAD1 FKBP6 FMR1NB FNDC11 FNDC8 FREY1 FSCN3 FTMT GADL1 GALNTL5 GAPDHS GARIN1B GARIN2 GARIN3 GARIN4 GARIN5B GGN GK2 GLIPR1L1 GLRA3 GPX6 GSG1 GTSF1 GTSF1L HDGFL1 HEATR9 HJURP HMGB4 HORMAD1 HORMAD2 HSF2BP HSF5 HSPA1L HSPB9 IGSF6 IL4I1 IQCF1 IQCF2 IQCF5 IQUB IRGC IZUMO1 IZUMO2 JSRP1 KCTD19 KIF15 KIF20A KIF20B KIF2B KIF2C KIF4A KLF17 KLHL10 KLHL11 KLK4 KRT4 LCA5L LDHC LMNTD1 LRRC18 LRRC36 LRRC52 LRRC74A LYLDT1 LYPD4 LYZL4 MAEL MAJIN MEIOB MEIOC MGAT4D MMEL1 MORN3 MPC1L MROH2B MS4A5 MTHFR MYOZ1 NCAPH NDC80 NEK2 NKX3-1 NUP210L NUTM1 ODF1 ODF4 PAX5 PDCL2 PDZD9 PFN4 PGK2 PHOSPHO1 PIWIL1 PIWIL2 PLCZ1 PLK4 PMFBP1 POC1A PPP1R36 PRM1 PRM2 PROK2 PRR19 PRR30 PRSS21 PRSS37 PRSS54 PRSS55 PRSS58 PSMA8 RAD51 RAD54L RBM44 REC114 RIBC2 RNF151 RNF17 RNF32 ROPN1 RPGRIP1 RSPH14 RSPH6A SAMD15 SAXO1 SCP2D1 SCT SGO2 SHCBP1 SHCBP1L SIT1 SKA3 SLC17A2 SLC22A14 SLC25A48 SLC9B1 SLFNL1 SMC1B SMCP SOX30 SPA17 SPACA1 SPACA3 SPACA4 SPACA7 SPATA16 SPATA17 SPATA19 SPATA22 SPATA3 SPATA31F3 SPATA31G1 SPATA46 SPATC1 SPC24 SPDYA SPINK2 SPMAP2 SPMIP10 SPMIP2 SPMIP9 SPPL2C SPZ1 STARD6 STIL STK31 STKLD1 SUN3 SUN5 SYCE2 SYCE3 SYCP1 SYCP3 TBATA TBC1D21 TCP11 TDRD5 TEKT1 TEKT3 TEKT4 TEKT5 TESMIN TEX101 TEX14 TEX26 TEX35 TEX38 TEX44 TKTL1 TMCO2 TMCO5A TMEM190 TMEM191C TMEM202 TMEM225 TMEM239 TMEM247 TMEM89 TMEM95 TNFRSF13C TNP1 TNP2 TPD52L3 TPPP2 TRIM29 TRIM42 TRIP13 TSACC TSGA10IP TSGA13 TSKS TSPAN16 TSSK1B TSSK6 TTC16 TTC23L TTC29 TTLL6 TULP2 TXNDC2 UBE2U UBQLN3 UBQLNL UHRF1 UPK3A VWA3B WDHD1 WDR87 WDR88 ZBTB32 ZC2HC1B ZC3H11D ZCCHC13 ZNF541 ZNF683 ZPBP ZPBP2
Column: Table_10.xlsx-Sheet1-gene
Caption: CATSPER1, CATSPERD, DAZL, and several members of the SPATA and SPACA families among others (**Supplementary Table 10**)  List of tissue-specific or nearly tissue-specific genes for pig epididymis, lymph node, tonsil, duodenum and skeletal muscle and for human prostate, testis, EBV transformed lymphocytes, whole blood, liver, and nerve tibial that are also present in the pig sperm. The last column shows whether that particular gene belonged to the DAG or the non-DAG group  Click here for additional data file

Genes (8): KIAA0930 MCAT NUP50 PARVB PHF21B SIRAL2 TRMU TTC38
Column: Table_5.xlsx-Sheet1-Gene_name
Caption: TTC38 followed by PPARA, TRMU, and FAM118A, which together explained 57.2% of this component (**Supplementary Table 5**)  Major gene contributors to principal component 1 of the Principal Component Analysis  Click here for additional data file

Paper: PMC8326511
